Paper: PMC4094402
Gene lists read by software from the paper's tables and supplementary files (Rummagene). Names were converted to human gene symbols, whatever the organism studied; row order is not kept.

Column: 1752-0509-8-74-S1.docx-0-Kinase
Caption: the selectivity S i and the activities A k, i , with i ∈ {**1**  Additional file 1Prediction of kinase inhibitor response using activity profiling, in-vitro screening, and elastic net regression  Click here for file
Genes (10): DDR2, TSSK2, CAMK1G, PRKCZ, AKT2, ZAP70, GRK2, DMPK, MAPKAPK2, CAMK4

Column: 1752-0509-8-74-S1.docx-0-Kinase_1
Genes (10): CAMK2G, MAP3K10, NUAK2, PAK3, PAK1, PKN2, PDPK1, CDC42BPB, SIK2, FGFR2

Column: 1752-0509-8-74-S1.docx-1-Kinase
Genes (10): CAMK1G, CAMK4, DDR2, SGK3, ZAP70, DMPK, GRK2, AKT1, GRK5, AKT2

Column: 1752-0509-8-74-S1.docx-1-Kinase_1
Genes (10): NUAK2, PAK1, MAP3K10, PAK3, FES, PKN2, MAP3K2, CDC42BPB, PDPK1, SIK2

Column: 1752-0509-8-74.nxml--Kinase
Caption: gives insight on specific pathways important for a selective response of cancer cells. Table **2**  Kinases with the highest difference in the regression coefficients for the log transformed data of the secondary screenTGFBR2EGFRPHKG1RIPK2PRKG2CDK4MAP3K10MARK4PAK1MAP4K5MARK2MARK3TBK1ERBB2NUAK1ULK2MYLK2MAP4K4CDK5GSK3BPAK2CDC42BPBDSTYKRPS6KA2FGFR1PAK7PIM1CDK3IRAK1
Genes (29): PRKG2, MARK2, GSK3B, FGFR1, CDK5, EGFR, PHKG1, NUAK1, CDK3, RIPK2, TGFBR2, CDK4, ULK2, MAP4K4, PIM1, RPS6KA2, MAP4K5, MARK3, DSTYK, PAK5, ERBB2, MYLK2, PAK2, IRAK1, PAK1, CDC42BPB, TBK1, MAP3K10, MARK4

Column: 1752-0509-8-74.nxml--Kinase_1
Genes (10): DSTYK, CDK1, CDC42BPB, PAK1, TGFBR2, ACVRL1, CDK4, PAK5, RIPK2, MAPKAPK2
